Paper: PMC9894025
Gene lists read by software from the paper's tables and supplementary files (Rummagene). Names were converted to human gene symbols, whatever the organism studied; row order is not kept.

Column: nihms-1862140.nxml--Gene_nearest_gene
Caption: chromosome 17q11, particularly polymorphisms of the promoter region of the gene as summarized in **Table 2**  Summary of results for the candidate gene studies of depression and sex. Study ref. refers to the reference number of the corresponding manuscriptEHD3GSK3βDVL3BDNFDRD4DRD2LTA4HHTR2ASLC6A4CRHR1APOEHTR2C
Genes (11): DRD4 DRD2 DVL3 SLC6A4 BDNF HTR2A HTR2C LTA4H EHD3 APOE CRHR1
